Paper: PMC11148249
Gene lists read by software from the paper's tables and supplementary files (Rummagene). Names were converted to human gene symbols, whatever the organism studied; row order is not kept.

Column: Table_2.docx-0-Antibody
Genes (7): CD8A, CD4, CD14, FUT4, CD19, CEACAM8, CD33
